Paper: PMC11352324
Gene lists read by software from the paper's tables and supplementary files (Rummagene). Names were converted to human gene symbols, whatever the organism studied; row order is not kept.

Column: biomolecules-14-00970.nxml-Table_1-Sirtuin
Genes (7): SIRT1, SIRT2, SIRT3, SIRT4, SIRT5, SIRT6, SIRT7
